Gene lists read by software from the paper's tables and supplementary files (Rummagene). Names were converted to human gene symbols, whatever the organism studied; row order is not kept.

Genes (13): RASA2, SOS1, MAP2K1, NF1, RAF1, MAP2K2, HRAS, SPRED1, CBL, NRAS, PTPN11, KRAS, BRAF
Column: v1.xml-Table_1-Gene_symbol

Paper: PMC4992636
